Gene lists read by software from the paper's tables and supplementary files (Rummagene). Names were converted to human gene symbols, whatever the organism studied; row order is not kept.

Genes (5): ACTB, SGCA, SGCB, SGCD, SGCG
Column: ijms-26-05732.nxml-Table_1-Gene

Paper: PMC12192619
